Paper: PMC6157048
Gene lists read by software from the paper's tables and supplementary files (Rummagene). Names were converted to human gene symbols, whatever the organism studied; row order is not kept.

Column: 12864_2018_5076_MOESM15_ESM.xlsx-DEGs_not_reported_A_mexicaum-Gene_Symbol
Caption: B. ramosi and A. mexicanum were enriched for GO terms associated with protein binding (GO:00055**15**)  List of DEG of B. ramosi not reported yet as differential expressed genes during limb regeneration in A. mexicanum. (XLSX 8 kb)
Genes (21): ABO, AKR1C3, ARL5B, BMP4, C1S, CYP1B1, DNAAF4, EN1, GAA, H2AC8, H2BC3, IFIT3, MMP27, MYO1G, PADI1, PLA2G4E, RETREG1, SLC5A12, SPSB2, TMEM269, TMT1B

Column: 12864_2018_5076_MOESM12_ESM.xlsx-109_DEG_all_conditions-GENE_NAME
Caption: expressed at all post-amputation time points in comparison to the non-amputated condition (Additional file **12**)  List of 109 genes that were differently expressed at all post-amputation time points in comparison to the non-amputated condition. (XLSX 31 kb)
Genes (89): ABCG1, ACOT13, ACTA2, ADH4, AGMAT, AGR3, AKR1C3, ALDOA, ALPI, AMPD3, AOX1, ARHGAP22, ASS1, B3GNT4, BHLHA9, BMERB1, C1S, CA7, COL11A1, COL6A1, COL6A2, COL6A3, COQ8A, CWH43, DBN1, EFEMP2, EHBP1L1, ETNPPL, FAAH, FBXO32, FGD1, FHL1, FHOD3, GLDC, GPD1L, GYS2, H2AC8, H3C13, HBA2, IFIT3, KLF15, KRT24, KRT5, LDHA, LEF1, LEP, LRP2, LYPD1, MFAP2, MFAP5, MMP19, MMP27, MXRA5, OSER1, PAK1, PDLIM7, PGAM1, POLR2L, PPP1R3E, PRRX1, PRXL2A, PTGR1, PVALB, PYGB, RBP4, RGCC, RRAGD, SALL4, SLC25A31, SLC5A12, SMARCA4, SNAI2, SORD, SOX12, SPSB2, TGIF1, TGM6, THBS4, TM6SF2, TNC, TP53INP2, TPI1, TPM1, TPPP2, TRRAP, TUBB2B, VCAN, WDR86, ZFP36L2

Column: 12864_2018_5076_MOESM11_ESM.xlsx-602_DEG-GENE_NAME; 12864_2018_5076_MOESM11_ESM.xlsx-20dpa_Fold-enrichment-GENE_NAME; 12864_2018_5076_MOESM11_ESM.xlsx-40dpa_Fold-enrichment-GENE_NAME; 12864_2018_5076_MOESM11_ESM.xlsx-60dpa_Fold-enrichment-GENE_NAME; 12864_2018_5076_MOESM11_ESM.xlsx-70dpa_Fold-enrichment-GENE_NAME
Caption: an official gene symbol or locus identifier from a model organism database (Additional file **11**)  DEGs identified from Bolitoglossa ramosi with ≥2-fold (Log2) difference relative to the unamputated control at two or more post-amputation time points, and with TPM support ≥0.95. (XLSX 227 kb)
Genes (488): ABCG1, ABCG4, ABO, ABRACL, ACOD1, ACOT13, ACP5, ACTA2, ADAMTS17, ADAMTS4, ADH4, ADH7, ADISSP, AGMAT, AGR3, AKR1C3, ALAS2, ALDH1L1, ALDOA, ALPI, ALPL, AMOTL2, AMPD3, ANAPC4, ANKRD50, ANXA6, AOX1, AP1M1, AP3B2, AQP2, AQP9, ARHGAP11A, ARHGAP22, ARL5B, ARL6IP5, ARRDC2, ASS1, ATG9A, ATP2A2, ATP2A3, ATP6V0D1, ATP6V1B1, ATP6V1C1, ATP6V1G3, AURKA, B3GNT4, BAMBI, BCL2L11, BHLHA9, BIN1, BMERB1, BMP4, BNIP3L, BOK, BUB1, C1S, CA7, CACNB2, CAPSL, CASTOR2, CAVIN1, CBFB, CBS, CCDC80, CCN2, CCNG1, CCNJ, CD109, CDC42EP3, CDH11, CDYL, CES1, CFL2, CH25H, CHCHD10, CHEK1, CHPF, CHST13, CHSY1, CIDEA, CIRBP, CKMT1B, CLDN9, CLEC11A, CLIC5, CLU, COCH, COL11A1, COL12A1, COL1A1, COL24A1, COL4A5, COL6A1, COL6A2, COL6A3, COQ8A, CORO1C, COX6B1, CPA2, CPXM2, CRIM1, CRISPLD1, CRYBG2, CTDSP1, CTHRC1, CTSS, CWH43, CYBRD1, CYP1B1, CYP2A7, CYP4F2, DACT2, DBN1, DDIT4, DHX58, DIO3, DLC1, DNAAF4, DNASE1L3, DNM1, DPT, DPYSL3, DST, DUOX2, DYNLRB2, EEF1A1, EFEMP2, EHBP1L1, ELF5, ELK3, EMX2, EN1, EPHA1, EPHA4, ETNPPL, ETS1, ETV4, EXT1, EZH2, F10, F13A1, FAAH, FAM114A1, FAM131B, FAM167A, FAM89A, FAM89B, FBLIM1, FBLN2, FBN1, FBXO32, FCN2, FGD1, FGL2, FHIP1A, FHL1, FHL2, FHOD3, FKBP7, FLNB, FMO5, FN1, FOS, FOSL1, FOXK2, FOXQ1, FRRS1, FRY, FSCN1, FTMT, FUOM, GAA, GALNT14, GCHFR, GIPC1, GJB6, GLDC, GLI3, GNG13, GPC1, GPD1L, GPR84, GPX7, GRB7, GSTT1, GYS2, H2AC8, H2BC3, H3C13, HAS2, HBA2, HES1, HES4, HLCS, HMOX2, HNMT, HOXA1, HPGD, HS3ST1, HSPA2, IDH2, IFIT3, IGSF3, IKBKB, IPMK, ITGA6, ITIH5, ITSN2, IYD, JARID2, JUNB, KCNJ16, KDELR1, KIF26B, KIF4A, KIFC1, KLF15, KLHL42, KRT1, KRT14, KRT24, KRT40, KRT5, LARP1, LARP6, LATS2, LCP1, LDHA, LEF1, LEP, LGR4, LHPP, LMCD1, LMX1A, LOX, LPAR1, LRATD1, LRP2, LRP3, LRRC15, LRRC40, LRRC49, LYG2, LYPD1, LYZ, MAP2K2, MAP3K20, MARCHF1, MASP2, MATN2, MCRIP2, MDK, MEX3C, MFAP2, MFAP5, MIP, MKNK2, MME, MMP1, MMP11, MMP13, MMP19, MMP2, MMP27, MND1, MOGAT1, MOGS, MPEG1, MRAS, MSRB3, MST1, MSX1, MTHFD1L, MTHFS, MTMR10, MTUS1, MVB12A, MXRA5, MYBL2, MYLK, MYO1G, NASP, NCAM1, NCAPH, NDST1, NEK3, NFIL3, NFKB1, NFKBIZ, NIBAN1, NIF3L1, NIPSNAP3A, NOX3, NR1D1, NRP2, NT5C3A, NUAK2, NUDT22, ODC1, OGN, OLFM3, OMD, OSER1, OTUB2, OTULINL, P2RY13, P3H1, PADI1, PAK1, PAQR5, PARPBP, PARVG, PCGF5, PCMT1, PDK2, PDLIM7, PEBP1, PER1, PFKFB1, PGAM1, PGM5, PHGDH, PIF1, PIK3R1, PIP5K1B, PITX1, PKD2L1, PLA2G4E, PLAC8, PLCG1, PLEKHA6, PLK1, PMP22, POFUT1, POLR2A, POLR2L, POSTN, POU3F1, PPP1R12B, PPP1R3E, PRDX6, PRICKLE1, PRIM1, PRKAG3, PRMT5, PRODH, PROS1, PRRX1, PRXL2A, PTBP3, PTGR1, PTGS1, PVALB, PXDN, PYGB, RAB13, RAB27A, RAB33B, RAC2, RAI14, RALGDS, RBBP9, RBM24, RBP4, RBP7, RBX1, RCC2, RDH16, RDH5, RELN, RENBP, RETREG1, RGCC, RHAG, RIOK3, RNF220, ROBO1, ROR1, RRAGD, S100P, SALL4, SASS6, SCRG1, SDSL, SELENBP1, SEMA3F, SERINC1, SERPINH1, SFMBT2, SFRP2, SGMS2, SH3PXD2B, SHB, SLC16A9, SLC25A31, SLC26A7, SLC27A3, SLC38A5, SLC39A1, SLC45A3, SLC4A11, SLC5A1, SLC5A12, SLITRK6, SMAD7, SMARCA4, SNAI2, SNTB1, SNX18, SNX21, SNX7, SOCS1, SOCS3, SORBS2, SORD, SOX12, SPATS2L, SPON2, SPSB2, SPTSSB, SRP72, SRSF6, ST8SIA2, STARD5, STAT3, STK17A, STMN3, STXBP6, SULT1C4, TAGLN2, TBC1D19, TCF12, TCF7L1, TFCP2, TGFBI, TGIF1, TGM6, THBS4, TIMP3, TKTL2, TLE1, TM6SF2, TMEM100, TMEM269, TMEM37, TMT1B, TNC, TNFAIP3, TOB1, TP53, TP53INP2, TPI1, TPM1, TPPP2, TPRN, TPX2, TRIM69, TRIM71, TRIP13, TRPV2, TRRAP, TSC22D1, TSLIG3B, TSPAN1, TTC36, TUBB, TUBB2B, TXNDC9, UBP1, UGDH, UGP2, UGT8, UPK1B, VAMP2, VCAN, VMP1, WDR18, WDR81, WDR86, WNT11, WNT4, WNT5A, XRRA1, YPEL3, ZFP36L2, ZNF385A, ZNF423, ZNF618
